Source: Rummagene, which extracts columns of genes from supplementary tables. Genes are given as human symbols even where the study used another organism, and not in the table's order.

Genes (9): WNT5B, SLIT3, SLCO3A1, KIF26B, DTNA, SORCS3, NALF1, NXPH1, OPRM1
Column: 13148_2022_Article_1412.nxml--Gene
Caption: 50 DMPs (25 hypermethylated, 25 hypomethylated CpG sites) are presented in Tables 2 and **3**  Top 25 hypomethylated sites in placental DNAs in LGA vs. OGA newbornsFAM155AC21orf34WNT5BDTNAOPRM1SORCS3KIF26BSLCO3A1LOC284930SLIT3NXPH1HLA-L

Genes (67): PPP2R2C, DNAJB5, UNC50, SOX6, PPM1E, TEX29, MYO1H, COL26A1, MCF2L, RBFOX3, FGF5, LONP1, IL31RA, SORCS2, PHC2, POLR1A, SERPINF2, SRCIN1, RORA, TMEM176A, SLC8B1, PGCKA1, BET1L, KRTAP13-4, TRAK1, PBX3, SPON2, DNAAF9, DAPK3, MAP3K7CL, SETBP1, COMP, FARP2, BACE1, TRAPPC9, PNPLA7, BUB3, PITX1, KCNV1, ZFTA, KIF26B, EIPR1, MAD1L1, DISP3, CADM2, F10, PRMT2, CBFA2T3, HAVCR1, PRELID3B, EPB41L1, IMPDH2, SLFN11, PGD, CDKAL1, TRABD, IZUMO2, NRXN3, TRAPPC12, HEXB, PRCP, ADAMTS14, LINGO3, PITX2, PEMT, TMEM184A, FSTL4
Column: 13148_2022_1412_MOESM2_ESM.xlsx-Table_S7-Unnamed_12
Caption: beta > 0.05, including 397 hypermethylated and 146 hypomethylated DMPs (Fig. 1, Additional file **2**)  Additional file 2. Appendix Tables S1, S4, S5, S6, S7, S8, S9, S10 and S11

Genes (10): EN2, ATP8A2, TAP1, OR2L13, MYO16, FCHSD2, SORCS2, SKOR1, ADGRB3, USP53
Column: 13148_2022_1412_MOESM2_ESM.xlsx-Table_S10-Unnamed_3
Caption: beta > 0.05, including 397 hypermethylated and 146 hypomethylated DMPs (Fig. 1, Additional file **2**)  Additional file 2. Appendix Tables S1, S4, S5, S6, S7, S8, S9, S10 and S11

Paper: PMC9801645
